Paper: PMC3925392
Source: Rummagene, which extracts columns of genes from supplementary tables. Genes are given as human symbols even where the study used another organism, and not in the table's order.

Column: supp_dst038_dst038supp.pdf-7-NMD_Homolo-
Caption: Supplementary Data
Genes (9): CASC3 EIF4A3 MAGOH NCBP1 NCBP2 RBM8A UPF1 UPF2 UPF3A
